Paper: PMC6713715
Gene lists read by software from the paper's tables and supplementary files (Rummagene). Names were converted to human gene symbols, whatever the organism studied; row order is not kept.

Column: Table_1.xlsx-Suanzaoren-Gene_Symbol
Caption: 5-hydroxytryptamine receptor (HTR), and histamine receptor (HRH). All information of targets is shown in **Table S1**  Click here for additional data file
Genes (80): ADRA2C, EHMT2, SCN5A, CHRM1, PRSS1, UGT1A1, ARHGAP35, CDK2, OPRM1, HCAR2, RGS4, POLK, GMNN, CA5B, TOP2A, PGR, AR, SLC6A4, PIM1, SLC6A3, PLAU, ADRB2, NR3C1, POLH, CA3, SLCO1B1, APOBEC3F, ESR2, DPP4, CA9, ADRA1A, MAOA, ACHE, ESR1, UBA2, GAA, MAOB, HDAC10, PRKCB, NR1H3, ALB, NCOA1, AKR1B10, IDH1, CA1, PTH1R, CA14, CA2, PTGS2, APEX1, CA7, HYAL1, OPRD1, SLCO1B3, CA6, CA5A, CA4, CCNA2, KDM4E, PTGS1, GPBAR1, NOS2, ADRA2A, RXRA, HTR7, DRD2, GBA1, APP, POLB, GLI1, ADRA1B, RAPGEF4, GSK3B, SLC6A2, HTR3A, CA12, GNAS, PTPN1, F8, CALM1

Column: Table_1.xlsx-Zhimu-Gene_Symbol
Caption: 5-hydroxytryptamine receptor (HTR), and histamine receptor (HRH). All information of targets is shown in **Table S1**  Click here for additional data file
Genes (227): HSD17B10, JUN, GLP1R, PLA2G4A, ALOX15, HRH4, PTGS2, CCNB2, NCOA1, KIT, PPARG, SERPINC1, VEGFA, PIN1, GSKIP, CYP3A43, TNFSF13B, DPP4, SOCS1, FAS, HPGD, TNFSF11, CYP2C9, KDM4A, ADRA1B, UGT2B7, CYP2C19, HMOX1, CYP3A4, PRSS1, CALM1, ABCC1, UGT1A1, CYP1A1, PROCR, BACE1, AQP9, KAT2A, TNFRSF11B, GSTM1, SP6, NISCH, NOS2, TDP1, KCNH2, KDM4E, TNFSF10, EPX, APP, HRC, CREBBP, SLC6A3, TAS2R5, GFER, KDR, EMILIN3, GPBAR1, LMNA, SLCO1B1, FLT3, GSTP1, PGR, MAPK8, PF4, DMRTC1, TYR, MAOB, HSPB1, VCAM1, RAX, RXRA, LYVE1, VEGFD, ESRRA, CYP2A13, LGALS3, TNFRSF1B, CA2, MAOA, RACGAP1, VTN, ADRA1A, F3, POLG, HCAR3, GDF9, ACHE, DDO, SELE, AHR, VDR, ADRA2A, FUT7, NFKB1, CYP2A6, MPG, ROBO1, AMY1A, DAO, DBP, PLAU, NR3C1, CDK5R1, SLC7A1, APEX1, SLCO1B3, GSK3B, MTOR, ESR2, ALOX15B, SLC23A1, PTP4A3, IL1B, NEU2, AKR1C3, PDE5A, XRCC5, MAPK10, CAT, ADH1C, TNFRSF10A, CSNK2A2, FEN1, NR3C2, GRIA2, ALDH1A1, ADRB1, PSAP, CDK1, MAPT, BCL2, SCN5A, GAA, CYP19A1, PIM1, HSD17B2, ADRB2, SRD5A1, F8, HIF1A, LIPA, MMP1, USP1, AKR1B1, GBA1, PTPN13, PREP, AADAC, FASLG, PPP3CA, INSR, NFE2L2, TNFRSF11A, IRS1, EGFR, BAZ2B, SAE1, CDK2, KMT2A, CA12, CDK6, ADH1B, LYZ, CYP1A2, PTN, HTR7, TNFRSF1A, NOX4, POLK, ESR1, GLO1, SOD1, TP53, TFPI2, CTDSP1, TRPM3, HEXA, UGT2A1, GSTM2, SLC6A4, PKD2, XDH, CER1, TNF, PTPRS, PPARA, CHAD, PPARD, UGT1A4, HCAR2, SLCO2B1, SERPIND1, TNFRSF10B, RXRB, TOP2A, PTGS1, ADRA2C, AURKB, LPL, CYP1B1, BCHE, IDH1, CHRM1, ESRRB, TLR3, HRH3, ABCB1, SLC47A1, SLC6A2, AR, PKM, CBX1, POLB, ATP5F1B, HSD17B1, ABCG2, OPRD1, DGAT1, CD40, FASN, RORC, ALOX5, CCNA2, L3MBTL1, GRINA, OPRM1, RELA

Column: Table_1.xlsx-Fuling-Gene_Symbol
Caption: 5-hydroxytryptamine receptor (HTR), and histamine receptor (HRH). All information of targets is shown in **Table S1**  Click here for additional data file
Genes (183): ITK, MAP2, PIK3CD, PTGS1, USP1, CA3, MAPK3, UGT1A3, SYK, RAPGEF3, CA1, AMY2A, CA5B, TNFSF11, NFKB1, TSG101, TNFRSF10A, CA5A, ACSL4, AHCYL1, RORC, BRAF, NOS2, IL23A, ALDH1A1, IL6ST, PRKCA, CASP3, GAD1, CHRM1, PRSS1, SELP, CD40, PCYT1A, FABP5, ESR2, NFE2L2, ABCG2, IL2, KMT2A, HTR7, PIM1, PTGS2, AMY1A, FABP4, TNFRSF11B, SLC22A6, CD86, SELL, HSP90AB1, NR3C1, GMNN, PIK3CA, SLCO2B1, ALDH5A1, RAF1, HTT, SELE, COL1A1, CDK1, CDK2, GRIA2, MMP9, PLA2G2A, KAT2A, RECQL, PIK3CG, LYZ, MAPK8, KCNK2, ADRA1B, MMP1, NCOA1, CA12, SGK1, FABP3, ALOX15, ACHE, CTSL, FASLG, SLCO1B3, CA9, ALOX5, MET, L3MBTL1, AKR1B1, BAD, CA2, TNFSF13B, HPGD, MAPK14, CTSD, PPARD, ROCK1, MAPKAPK2, IL6, PPARG, TLR2, UGT1A8, JAK3, MAP2K1, TNFSF10, GSK3B, POLB, MAOA, ADH1C, CDKN1A, SLC6A2, TNFRSF10B, TSHR, NR3C2, CD80, APEX1, MAPK1, CA4, CA6, THRB, PSMB5, TNF, BAZ2B, FFAR1, KDM4E, FASN, IGF1R, GLP1R, MAOB, MAPT, XDH, MMP2, CBX1, NR1H4, CA14, TNFRSF1B, SCN5A, PTK2, LCK, TPMT, TNFRSF1A, TDP1, RXRA, VDR, UGT1A10, PPARA, ARHGAP35, FAS, ADH1B, CBFB, PGR, CA7, DHCR7, FABP2, CYP19A1, TNFRSF11A, MMP3, CCNA2, AURKA, POLI, GAA, PAK2, HDAC10, AR, BCL2, CASP9, SLC22A8, TRPA1, SLCO1B1, PLB1, IKBKB, IL2RA, BACE1, ESR1, RNASE1, EHHADH, SLC22A11, BCHE, LMNA, CXCL8, PRTFDC1, PDK1, UGT1A1, AKT1, CA13, TARDBP

Column: Table_1.xlsx-Chuanxiong-Gene_Symbol
Caption: 5-hydroxytryptamine receptor (HTR), and histamine receptor (HRH). All information of targets is shown in **Table S1**  Click here for additional data file
Genes (294): SMAD3, GMNN, ADRB2, SLC22A5, PMP22, SLCO1B3, HDAC10, NTRK2, TNFSF11, GNAS, AOC3, FFAR4, RAPGEF4, MAPK10, SLC6A2, TARDBP, EHMT2, HK1, SPHK1, NR3C1, ALOX15, OR5K1, HCAR2, PRKCB, TTR, IL6, FOS, PIM1, IGFBP1, FYN, SOD1, LCK, KDR, ELANE, FABP4, TLR2, ERN1, EYA2, FGF2, SPP1, RAC1, UCHL1, PLA2G2A, SCN5A, ARHGAP35, ACSL4, CD40, GSTA1, PRKDC, ARG2, ESR1, CBFB, TFPI2, PTGS2, TNFRSF10A, P2RY12, FABP2, ADRA1A, CA3, RECQL, RELA, FUS, PIN1, GSK3B, MMP1, CA2, CHRM1, SLCO1B1, TDP1, RB1, SELE, ALDH1A1, KATNA1, POLI, CXCL8, FABP3, IGF1, RORC, ACSL1, AKR1B1, APEX1, COL1A1, BTK, NFKB1, TERT, CHAT, PPARA, HTR3A, GLS, HPGD, IGF2, ABAT, KDM4A, GPT, PTH1R, EPHX2, TRPV1, ALDH5A1, GABRG2, SOAT1, TYR, SLC6A3, PCYT1A, MMP3, GLUL, SLC37A4, NOS2, BDNF, TNFSF13B, ADRA2A, AKR1B10, L3MBTL1, CYP1A2, CDKN1A, CDK2, CA12, CALM1, CA14, CBX1, CAT, IL6ST, FASLG, CA4, SLC22A6, HIF1A, CYP3A4, LPL, MAPK12, ITGA2B, BCHE, SI, USP1, IL10, EIF6, CHRNA4, TSHR, UGT1A4, HTR7, IGFBP5, INS, PAM, CTSD, UGT1A10, MMP8, RXRA, TRPV3, BLM, SLC22A8, UGT1A6, ADH1C, MPO, ADRB1, MAPT, ALDH2, VDR, USP2, F8, LYZ, ADH1B, ADORA2A, SLCO2B1, MAOA, AR, PRDX5, IGFBP2, FAS, ARSA, KDM4E, RHOA, GAD2, UGT2A1, BAX, BCL2, CTSG, IGF1R, NR3C2, ACHE, DRD2, XDH, PLG, GAA, VEGFA, AMY2A, GLA, STAT5B, ADRA1B, ATAD5, PGR, PTPN1, TBXAS1, TNFRSF11A, CCNA2, ADRA2C, CDK1, HSD17B10, TNFRSF1B, POLB, PRSS1, LTA4H, CA7, ALAD, UGT1A3, IRS1, TNFRSF11B, KCNH2, ESR2, SELP, STAT1, BAZ2B, AKR1C3, RAF1, ALOX5, EGFR, TEP1, KAT2A, FFAR2, UGT1A1, NFE2L2, MAPK1, HSPA5, IL1B, FABP5, PON1, UGT1A7, PPARD, CASP1, SRC, MMP2, TNFRSF1A, CA6, SELL, FAAH, SLC22A11, PTGER3, PTEN, APP, POLK, MMP9, PLAU, PTGS1, UGT1A8, PLK1, HMGCR, JUN, CYP19A1, CA5B, RAD51, FFAR1, MAPK13, NGF, CA5A, MAOB, KMT2A, FABP1, TP53, HYAL1, TNFRSF10B, TNF, TRPA1, NPSR1, SERPINE1, CYP1A1, HSP90AB1, ENPEP, HSPB1, TNFSF10, CACNA1C, IGFBP3, UGT1A9, INSR, PPARG, TOP1, DNPEP, NR1H4, LCT, GNMT, CA9, SLC7A1, F3, THRB, CHRNA7, RAPGEF3, SLC6A4, CA1, PNP, CTSL, LMNA, CASP3, GRIA2, PSMB5, NCOA1, CCNB1, RUNX1T1, STAT3

Column: Table_1.xlsx-Zhigancao-Gene_Symbol
Caption: 5-hydroxytryptamine receptor (HTR), and histamine receptor (HRH). All information of targets is shown in **Table S1**  Click here for additional data file
Genes (200): INS, NOS2, AKR1B10, MMP2, HSD11B1, CCL2, SULT1E1, MAPK10, HTR3A, GSR, ODC1, F3, CTNNB1, TOP1, NR3C2, TNF, COL3A1, LCT, CDK2, CCNA2, IL2, GJA1, ALOX5, EGFR, IL6, CCL11, MAPT, MMP10, CYP11B2, MMP1, ADH1C, CES1, FAS, CCL20, AKR1C1, GSK3B, SLC7A1, IL2RA, MAPK8, ESR1, CYP1A2, SOD1, PGR, JUP, NFKB1, LYZ, CDK4, CTSD, GOT1, HSD11B2, TP53, ATP5F1B, CAT, ADRB2, KMT2A, SELE, VEGFA, CDK1, GRIN3A, CES2, IGFBP5, AHR, PLAU, PTPN7, ADRA1B, PON1, STAT3, HSD17B2, PTPN6, IGF1, CD40, CHRM1, PPP3CA, TNFRSF10A, AMY2A, MGAM, APEX1, IRS1, CYP3A4, KDR, IGFBP3, IGF1R, IGFBP2, FOS, PTGS1, SLCO1B3, TNFRSF10B, ACP3, IL23A, INSR, TNFRSF11A, AKR1C3, FASN, NR3C1, CYP2C19, MT-ND6, PPARD, CTNNA1, RB1, GMNN, JUN, IFNG, IGFBP1, HSD17B1, MPO, IL1B, MYC, NQO1, SLC6A2, RXRA, FGF2, TBXA2R, GSTP1, ACHE, HERC5, KCNH2, OPRD1, PTPN1, ADRB1, MAPK3, PTGS2, GRIA2, LDLR, SOAT1, ABAT, OPRM1, BACE1, PLK1, CYP3A43, PRSS1, THBD, NFE2L2, HSD17B10, VCAM1, SLC6A3, PTPN11, IL6ST, CDK6, MAPK13, ACACA, COL1A1, ABCC1, GSTM1, DPP4, ADRA2C, TFPI2, TNFRSF11B, MAOA, JAK2, CCND1, FASLG, ESR2, CTSB, PLAT, SCN5A, TNFSF13B, MAPK1, BCL2, TNFSF10, HSPA5, ADRA1A, CYP2C9, MAOB, GSTM2, MMP3, TNFRSF1B, CALM1, PRKCH, ADRA2A, EGF, LMNA, NCOA1, HMGB1, BCHE, SLCO1B1, IGF2, RXRB, CYP2D6, SLC6A4, POLK, XDH, TNFRSF1A, PKM, MAPK12, PIM1, RELA, POLB, ADH1B, CYP2E1, AR, POR, TNFSF11, CASP3, F8, ITGB2, HMGCR, AKR1B1, PTGER3, HMOX1, GPT2

Column: Table_1.xlsx-5herbs_summary-Gene_Symbol
Caption: 5-hydroxytryptamine receptor (HTR), and histamine receptor (HRH). All information of targets is shown in **Table S1**  Click here for additional data file
Genes (495): ALAD, GFER, POLH, LIPA, HCAR2, HTT, RORC, FAS, PLAU, SPHK1, HSD11B2, IL23A, SERPIND1, TYR, NFKB1, MMP3, PRKCA, RUNX1T1, TLR2, GLS, CD80, GRINA, SLC47A1, PLK1, AKR1C3, NGF, EGFR, TNFSF10, IGFBP3, MAPK3, PPARG, IL2RA, FFAR1, MMP8, DPP4, DRD2, UGT2A1, RECQL, RAX, LPL, RAD51, HERC5, AQP9, ITK, HSPA5, CA5A, JAK3, CSNK2A2, MAP2K1, ABAT, NFE2L2, TP53, FOS, TERT, CYP11B2, GSR, CA4, GAA, RAPGEF4, CA13, HRH4, CYP2A6, GOT1, RGS4, RAC1, ADRA1A, CYP1B1, CDK1, CYP2A13, PCYT1A, CYP2D6, CDK4, HSPB1, AHR, TSHR, HTR7, GRIA2, HDAC10, SLC6A2, HEXA, CHAT, GAD2, CA9, CYP2C9, ELANE, GNMT, ALOX15B, ABCB1, PLA2G4A, CA2, COL1A1, GSTA1, SLC37A4, KDM4E, LDLR, ARG2, PTH1R, DDO, RXRB, CER1, MAPK13, SLCO1B1, GMNN, USP2, CDK2, VTN, AOC3, HSP90AB1, GAD1, VDR, HMGB1, CCL20, POLK, HTR3A, KAT2A, ROCK1, FAAH, CDKN1A, ESR1, LYVE1, CHRNA4, ADH1C, MAPT, BTK, DHCR7, UGT2B7, ALDH5A1, SOAT1, ARSA, ACP3, F3, MAP2, HSD17B2, AMY1A, RACGAP1, JUP, PSMB5, GRIN3A, KMT2A, UGT1A3, TNFSF13B, UGT1A8, GBA1, GJA1, UGT1A7, CBX1, CALM1, MMP2, TAS2R5, PKM, SLCO2B1, MGAM, PREP, PMP22, TEP1, ADRA1B, EIF6, MMP1, SELE, ESR2, TRPM3, SLC22A5, STAT5B, GDF9, GLO1, UGT1A6, GPBAR1, PLB1, GSK3B, SELL, HRH3, ACHE, CHAD, ADH1B, PON1, DAO, PTPN7, SMAD3, MAOB, SULT1E1, HK1, PROCR, PIK3CD, MPO, APOBEC3F, CBFB, AR, XDH, FUS, DGAT1, SRD5A1, TARDBP, ESRRA, CA6, THBD, PTGER3, NOS2, BLM, ACSL4, STAT3, UGT1A1, CTSL, MAPK1, MAPK10, CDK6, CCL2, EPHX2, MMP10, VCAM1, GPT, NEU2, VEGFD, PTN, MT-ND6, RB1, TOP2A, SI, HSD11B1, TBXA2R, FFAR2, JAK2, L3MBTL1, PAM, NR3C2, ALDH2, FFAR4, SRC, ERN1, FYN, HPGD, RELA, SERPINC1, RNASE1, UGT1A4, BDNF, PIK3CA, PIN1, POLG, SLC23A1, TNFRSF10A, ESRRB, CYP1A1, SYK, TBXAS1, BAX, TNFSF11, NPSR1, AMY2A, IGF1R, PRTFDC1, PTPN1, HCAR3, POLI, FUT7, PPP3CA, SLC6A3, CA1, PAK2, POLB, UGT1A9, SLC22A11, HMGCR, AKT1, PTP4A3, CREBBP, USP1, PTK2, JUN, NR3C1, SLC22A8, ACSL1, ATP5F1B, CD86, LYZ, INS, APP, MAPK12, CYP2E1, PTEN, CTNNA1, FASN, EMILIN3, TPMT, NTRK2, IGFBP1, PRKCH, TNFRSF11B, ADORA2A, HSD17B10, PKD2, LGALS3, GABRG2, CA7, TRPA1, EHHADH, TLR3, PDE5A, GSTP1, SOD1, EYA2, GNAS, AKR1B10, NOX4, RAPGEF3, ABCG2, DMRTC1, IDH1, IL6, POR, ITGB2, IL2, HRC, PRDX5, CTSD, GPT2, PLA2G2A, HSD17B1, GLP1R, CA3, CASP1, PRSS1, OPRD1, VEGFA, TNFRSF1B, AADAC, PTGS1, OPRM1, BCL2, NR1H3, CYP3A4, PLG, KCNH2, FGF2, IL6ST, FABP5, ALB, FABP1, MAPKAPK2, CA5B, UGT1A10, IKBKB, MAPK8, ALOX15, SPP1, SCN5A, MTOR, MPG, SLCO1B3, KIT, EHMT2, BAZ2B, FABP3, AURKB, P2RY12, PIM1, CXCL8, PTPN6, TRPV3, PRKCB, ODC1, ADRB2, IL10, NQO1, TOP1, CA12, HMOX1, PIK3CG, STAT1, ATAD5, FEN1, SGK1, PSAP, IGFBP2, RXRA, F8, TFPI2, IL1B, BRAF, FABP4, LMNA, ALDH1A1, KDM4A, PPARD, CHRM1, CTSB, MAOA, ITGA2B, CCL11, XRCC5, CD40, BACE1, FLT3, NR1H4, KCNK2, EGF, TDP1, MYC, PPARA, PF4, MMP9, LCK, PTPRS, CES1, ABCC1, SP6, IRS1, RHOA, IGFBP5, ALOX5, CTSG, DNPEP, CA14, CHRNA7, NCOA1, CYP19A1, RAF1, AURKA, CCND1, MET, APEX1, OR5K1, CTNNB1, LTA4H, AKR1C1, GLI1, PDK1, BCHE, CCNA2, CYP1A2, UBA2, GSTM2, KDR, PTPN11, HIF1A, BAD, PTGS2, SELP, KATNA1, LCT, IGF2, SLC7A1, COL3A1, SLC6A4, MAPK14, CAT, EPX, TNFRSF10B, PLAT, ADRA2A, NISCH, IGF1, ADRB1, INSR, CCNB1, CDK5R1, PRKDC, UCHL1, ROBO1, PNP, AHCYL1, TSG101, THRB, SLC22A6, PGR, CYP3A43, GSTM1, ENPEP, CYP2C19, GLUL, TNFRSF11A, CCNB2, TTR, ARHGAP35, DBP, SAE1, TNF, TNFRSF1A, FASLG, SERPINE1, SOCS1, CTDSP1, PTPN13, FABP2, AKR1B1, CASP9, GSKIP, CES2, CASP3, IFNG, HYAL1, ACACA, ADRA2C, CACNA1C, TRPV1, GLA

Column: Table_1.xlsx-TTD_Targets-Gene_Symbol
Caption: 5-hydroxytryptamine receptor (HTR), and histamine receptor (HRH). All information of targets is shown in **Table S1**  Click here for additional data file
Genes (119): HTR3A, NR3C1, RXRA, SLC6A2, KIT, ABCC1, ADORA2A, GABRG2, GLP1R, CHRM1, SLC6A4, SLC22A8, BRAF, TNFSF11, CA4, CA1, STAT3, CYP2C9, CD80, ALAD, ABCG2, TRPA1, PRDX5, MGAM, CYP2D6, AR, PTH1R, ESR1, NR3C2, TYR, BTK, PTGS2, MMP2, FYN, PDE5A, DPP4, PPARG, CDK4, PTGS1, IL6, PGR, MET, ALOX5, CD86, ADRB2, CYP19A1, BCL2, PTPRS, ADRB1, IL23A, LPL, F8, IL1B, PPP3CA, ESR2, P2RY12, JAK3, TSHR, CA2, SMAD3, PIK3CD, IL2, PPARA, ACHE, CTNNB1, KDR, LTA4H, INSR, MMP1, HMGCR, ABCB1, NR1H4, AKR1B1, ALDH5A1, CA14, APP, FLT3, THRB, FASN, ALB, ABAT, SLC6A3, CHRNA7, ADRA1B, FAAH, SCN5A, LDLR, KCNH2, VDR, PIK3CG, PLG, CDK6, IGF1R, AKR1C3, LCK, DGAT1, PLAU, SRC, ADRA2A, MAOB, PTPN1, SERPINC1, OPRM1, EGFR, VEGFA, INS, MTOR, ADRA1A, IL2RA, TNF, FGF2, CHRNA4, AOC3, DRD2, ADRA2C, TBXA2R, GBA1, OPRD1, MAOA

Column: Table_3.xlsx-Fig4_targets-Gene_Symbol
Caption: these maps. Detailed information such as targets names and integrated pathways are shown in **Table S3**  Click here for additional data file
Genes (26): ACHE, PRKCA, SLC6A4, BCL2, SLC6A3, CASP3, RHOA, OPRD1, BAD, VCAM1, MAPK14, CHAT, BDNF, GSK3B, GABRG2, DRD2, GLS, RAF1, CHRNA1, NGF, NFKB1, FOS, GAD1, F2R, AKT1, NTRK2

Column: Table_3.xlsx-Fig5_targets-Gene_Symbol
Caption: these maps. Detailed information such as targets names and integrated pathways are shown in **Table S3**  Click here for additional data file
Genes (42): PTK2, INS, MAPK1, CDK2, VEGFA, MYC, IL10, ADRA1A, IL1B, BAD, CCND1, BCL2, CDKN1A, ITGA2B, CXCL8, SRC, PTGS2, HRH3, HIF1A, RAF1, AKT1, ESR1, GLP1R, FOS, NCOA1, TNF, PGR, IRS1, PIK3CA, PTH1R, IL2, EGFR, RXRA, PTGER3, MAP2K1, INSR, SRI, TSHR, ITGB2, IL6, CASP9, TP53
